Paper: PMC11447362
Source: Rummagene, which extracts columns of genes from supplementary tables. Genes are given as human symbols even where the study used another organism, and not in the table's order.

Column: mmc1.docx-0-AC023512_1
Genes (28): ACVR1, ACVR1B, ACVR1C, ACVR2A, ACVR2B, ACVRL1, ADAM9, AMH, AMHR2, APC, APPL1, APPL2, ARHGEF18, ARRB2, ATP1B4, BAMBI, BMP10, BMP2, BMP4, BMP5, BMP6, BMP7, BMP8A, BMP8B, BMPR1A, BMPR1B, BMPR2, CBL

Column: mmc1.docx-0-CDKN2B
Genes (28): CER1, CGN, CHRD, CHRDL1, CITED1, CITED2, CLDN5, COL1A2, COL3A1, COMP, CREB1, CREBBP, CUL1, DCN, DRAP1, DUSP15, DUSP22, E2F4, E2F5, EIF3I, ENG, EP300, F11R, FERMT2, FKBP1A, FNTA, FOS, FOXH1

Column: mmc1.docx-0-GDF5
Genes (29): GDF6, GDF7, GDF9, GREM2, HDAC1, HIPK2, HPGD, ID1, ID2, ID3, ID4, IFNG, INHBA, INHBB, INHBC, INHBE, ITGB5, ITGB6, ITGB8, JUN, JUNB, KLF10, LEFTY1, LEFTY2, LPXN, LRRC32, LTBP1, LTBP2, LTBP3

Column: mmc1.docx-0-MIR26A2
Genes (28): MSTN, MTMR4, MYC, NCOR1, NCOR2, NEDD4L, NEDD8, NLK, NODAL, NOG, NRROS, NSA2, PARD3, PARD6A, PARP1, PITX2, PMEPA1, PML, PPM1A, PPP1CA, PPP1CB, PPP1CC, PPP1R15A, PPP2CA, PPP2CB, PPP2R1A, PPP2R1B, PRKCZ

Column: mmc1.docx-0-ROCK2
Genes (27): RPS27A, RPS6KB1, RPS6KB2, SERPINE1, SIRT1, SKI, SKIL, SKP1, SMAD1, SMAD2, SMAD3, SMAD4, SMAD5, SMAD6, SMAD7, SMAD9, SMURF1, SMURF2, SNW1, SP1, SRC, STRAP, STUB1, TAB1, TAB2, TAB3, TFDP1

Column: mmc1.docx-1-CCNC
Genes (14): CCNK, CCNT1, CCNT2, CDH1, CDH5, CDK8, CDK9, GDF2, THBS4, UBA52, UBB, UBC, UBE2D1, UBE2D3

Column: mmc1.docx-1-FSHB
Genes (14): FST, FSTL1, FSTL3, FURIN, FUT8, GCNT2, GDF10, GDF15, TNF, UBE2M, UCHL5, USP15, USP9X, USP9Y

Column: mmc1.docx-1-LTBP4
Genes (11): MAP2K1, MAP3K7, MAPK1, MAPK3, MEN1, TP53, WDR7, WFIKKN2, WWTR1, XPO1, ZFYVE16

Column: mmc1.docx-1-PTK2
Genes (13): PTPRK, PXN, RBL1, RBL2, RBX1, RHOA, RNF111, ROCK1, TRIM33, TWSG1, ZFYVE9, ZMIZ1, ZYX

Column: mmc1.docx-1-TFDP2
Genes (13): TGFB1, TGFB2, TGFB3, TGFBR1, TGFBR2, TGFBR3, TGFBR3L, TGFBRAP1, TGIF1, TGIF2, THBS1, THBS2, THBS3
